Gene lists read by software from the paper's tables and supplementary files (Rummagene). Names were converted to human gene symbols, whatever the organism studied; row order is not kept.

Genes (10): BDNF DNAJC27 FTO GNPDA2 GPRC5B MC4R NEGR1 SEC16B SH2B1 TMEM18
Column: 12882_2023_3186_MOESM1_ESM.xlsx-ST-3-Unnamed_3
Caption: Additional file 1

Genes (56): ABO ADH1A APOC1 ARNT CADM2 CELSR2 CETP COG5 CPS1 CYP2R1 DNAH11 DOCK7 DOK7 DSG1 EBF2 FBXL19 FDPS FLG FOXO6 GALNT2 GATA4 GC GCKR HAL HSD17B11 KLK10 LDLR LIPC MAT1A MED23 MRPL3 NPAS2 NPHS1 NRIP1 PADI1 PDILT PEAK1 PLA2G3 PLEKHA7 RER1 RHOA SCUBE1 SEC23A SERPINB11 SLCO1B1 STAP2 SULT2A1 TDRD15 TFDP2 TM6SF2 TMEM151A TNFAIP8 UGT1A4 UGT2B7 ZNF808 ZPR1
Column: 12882_2023_3186_MOESM1_ESM.xlsx-ST-8-Unnamed_2
Caption: Additional file 1

Paper: PMC10303333
